Paper: PMC9235511
Source: Rummagene, which extracts columns of genes from supplementary tables. Genes are given as human symbols even where the study used another organism, and not in the table's order.

Column: Table4.XLSX-Supplementary_Table_4-Unnamed_3
Caption: Click here for additional data file
Genes (342): GLIPR1L2, ZBTB34, PCBP1, THEM6, ARHGEF18, KHDC1, DAP, SFSWAP, AMMECR1L, NEDD4, MCUR1, RPS27L, NCK1, VPS39, ORC2, BMF, EFCAB13, MAP2K7, SDF2L1, TTC36, TMED9, PRXL2C, TGOLN2, TBC1D22A, VSIG2, NUDT15, PARP10, RGS7BP, ATP10A, SF3B6, VCL, SHCBP1, AGTPBP1, GSR, FBRSL1, PGAP1, SIDT2, TRAPPC12, DVL1, BIRC2, DNAAF5, NMNAT3, RAB11FIP5, TRAPPC10, NEK1, GALR1, ANAPC1, SQSTM1, LIPT2, GRAMD2A, BCL7B, B3GNT2, KIAA0319L, CCT2, ACAT1, BCL3, PGM2, PRSS16, HPDL, NECAB2, ESD, NAA40, USPL1, SERINC5, CAMTA1, CRTAP, SH3BP2, PIN1, KPNA4, BHLHE41, NFATC2IP, CASZ1, HLA-DQB2, ARL1, C1orf174, TRIM47, RAB7A, CCDC117, NPHP4, CHCHD1, NDUFA3, MFAP3L, KDM4B, RABEPK, NDUFS8, SEMA6A, LRPPRC, HDAC4, CYP1A1, ASNSD1, RASSF2, PTTG1IP, HNRNPA3, LMO1, PCSK4, UBR2, HLX, SPATA2, APBB1IP, PSMD14, KAT6B, DHX15, THAP12, WNT9A, TNRC6A, SLC9A3, WNT2B, RCAN3, CNOT11, ENPP1, ZC3H13, TUBGCP3, ICOSLG, TNFRSF21, ULBP2, TBX15, ZNF747, WDR24, FAM120B, POLM, LANCL2, SFXN3, FYCO1, ZNRF3, IMP3, SPR, TEX29, TUBB2A, ANKS3, RBM14, RINT1, H4C6, MALSU1, SLC45A4, EYA3, SETD1A, SKOR1, RPN1, NADK, ZNF367, C3orf52, PRRT4, CCDC150, TNFAIP2, TEX2, GALNT2, ZCCHC2, LRP5, RNF144A, CDC20, MIB1, SPCS3, FOS, DRD4, ANKRD36, ARL2BP, SYNGR1, NAXD, DDRGK1, RPL27, B3GNT4, TRAPPC4, WIPF2, DOT1L, TK2, NUDT18, CARMIL1, KIF2C, GGT7, SMARCC1, MYCBPAP, UCHL3, UST, SMARCA5, TBC1D16, C5orf58, ZNF446, HS3ST2, SYCE1L, SLC35D3, FBXO46, MTCL2, DNAJB14, ZNF793, SOX13, CHST15, NDUFA7, RPS3A, ALKBH3, KNDC1, BMAL2, FAM20C, GADD45B, GALNT17, THBS4, FURIN, PLEKHG3, LMF1, DENND2B, TEKT2, QNG1, COL23A1, ARMC9, NDUFB8, KIF1A, MTCH1, SIM2, EGR1, HLA-E, CCDC60, CXXC5, ZNF574, SSU72, CWF19L2, HS3ST1, NCLN, ACTR3, LMTK2, ARHGAP31, SLC9D1, SUV39H2, XKR6, DECR2, JPH3, TRUB1, LRP1, COL5A1, MTNR1B, MRPS16, LPGAT1, FAM161A, MEGF8, TM9SF3, SUPT4H1, HERC5, PNPLA2, SUB1, ABCA3, FRMPD1, MEAK7, DRG1, TRMT61A, CCDC17, RASL10B, SERPINB6, KLHL30, EPHB4, DLGAP2, RPS27, CLMN, SNX24, SQLE, TNFRSF9, CKM, ACAT2, PRMT8, SLC20A2, WDR88, HOXD9, ZNF785, RNF149, MEGF6, TBX5, ETV2, SLC1A1, SLC16A5, RBM4, ANO7, CDKL2, INTS1, TINCR, RIMBP2, IREB2, TENT4A, C1QBP, C6orf89, MYO1D, EEF1G, HAPLN3, MRPL48, DIP2C, ADGRD2, MYG1, GPSM1, CCT4, CLEC16A, ANKRD44, IL34, TIMM50, PARM1, ZSWIM6, RDH14, MN1, SH3PXD2A, ZNF304, ZNF783, GLIS2, POPDC3, STK38L, GPR137B, PRAM1, ESPL1, MTHFD2L, FOXI2, GDF9, PPP1R15B, ZNF232, ELP6, TBCD, WNT7A, FADD, LIF, MED1, SUGP1, ACTL7B, GNB2, WFIKKN2, PURA, SSH2, MTA2, FA2H, C1orf216, YBX2, ASPNAT, PCNX1, KRT7, DGAT1, HLA-DPB1, EHMT1, GATAD2A, PLSCR3, RGS14, PTGFRN, PYCR3, PPRC1, ARL4C, VANGL1, CDC37L1, ADAMTS2, NOTCH3, NKAPL, XRCC1

Column: Table1.XLSX-Supplementary_Table_1-Unnamed_6
Caption: Click here for additional data file
Genes (71): ABCA3, MAD1L1, NPHP4, HIVEP2, TRMT1L, ZSCAN25, MARCKS, MYO1G, SCML4, VPS39, EFR3A, CD109, LEP, EPHA1, NUMA1, XRCC1, PTH, HPCAL1, HLA-E, ESD, NAPB, BDP1, UBR2, TM9SF3, RNF207, AFAP1L2, GNAS, FCER1G, FNDC3B, CLK3, UBL5, WWTR1, TBCC, ADAMTS2, SMO, ZNF783, OCSTAMP, RPS6KA5, ADD2, RNF103, HYAL2, RBPMS2, MRPS16, CCR6, EPB41, KIF3A, GRTP1, PRRT4, MEGF6, EEFSEC, SFSWAP, HSPA1L, HLA-DQA2, DGKZ, LIF, CDHR4, HS3ST1, CCDC85B, TANK, LCLAT1, RASA3, TRIP13, MEMO1, DGAT1, EXOSC6, ZNRF3, SLC7A11, AGBL4, DCAF17, ZC3H13, POLM

Column: Table6.XLSX-Supplementary_Table_6-Supplementary_Table_6_Significant_promoters_from_region_level_association_analysis_at_FDR_0_05
Caption: Click here for additional data file
Genes (275): CDHR4, RDH14, TAFA2, PANK2, PEBP1, RPL27, RPS3A, CNOT11, RNF121, RPN1, UBR2, DPP7, GNL1, AKAP12, C20orf144, MGRN1, LRP2BP, RITA1, RPS6KA5, CNTF, AFF3, PRKD2, THSD7B, ACOT7, ZNF599, SSNA1, PRRT4, AHCYL2, SUPT4H1, UQCRH, TUBGCP3, CHGB, IREB2, DRG1, ARIH2, ENY2, FAM13A, XYLT1, HM13, DERL2, NUDT15, DNAJC9, THEM6, CDKL2, SNX24, RPS19, SPR, FAM162A, LAMC2, FBRSL1, FTSJ3, OTUD3, ATAT1, CHAMP1, AKT1, DUT, POLM, EMID1, LRRC14, EPB41, CFAP206, DZIP1, RBM42, TRUB1, NARF, ETV3, GAL3ST4, DGAT1, ZC3H13, TUBG1, VASH1, ZNRD2, LRFN1, GNB2, ULBP2, DDRGK1, OXNAD1, TRAPPC10, NLRX1, DPH3, CPA5, CCDC117, RARA, LSM14A, WDR88, NOC2L, PLEC, RASL10B, SQLE, P2RX7, TM9SF3, STK3, BCL2, UBA5, MAP3K10, ARL2BP, TDRD3, C19orf33, GALE, SART3, ZNF571, UCHL3, PGLS, HSD3B7, IQCB1, SEC11A, OVCH2, ISCU, UBE2W, VPS29, ATP5IF1, DYNLL1, EIF2AK2, MRPL53, GTPBP8, RGL2, COL5A2, MIER1, AKR1D1, CCDC150, TPP1, AP4M1, FOS, SIRT2, FAM151B, TGOLN2, ARHGEF17, PTPN12, XRCC1, WIPF2, ARMC6, MEGF8, ADSS1, RHOBTB3, PLCG1, OR1N1, CPQ, CBFB, RB1, SLC67A2, UBAP2, LARS1, DRC9, DNAJC17, MAP3K3, ELP6, MED1, RECQL4, KRTAP23-1, DLL1, CDC37L1, CDC73, OGFRL1, CAPNS1, AADACL3, GDF9, ZC3H10, SLCO4A1, C3orf52, MTNR1B, ESD, EPHA1, FAM180B, TBCC, POP7, NAA16, HERPUD2, XPO6, PDP2, STUM, OXSM, PGGHG, DNA2, ARL4C, WDR24, GPR137B, CLTA, ATP6V0A2, ZNF148, MIS12, ENTPD4, SDF2L1, KIAA0319L, ARMC9, ACAT1, CTSD, DDX51, MED19, RGS10, BIRC2, HOOK3, PABIR1, FANCE, ATP13A4, TNFRSF9, EFNA4, TMED8, AFTPH, KRTCAP3, SEMA5B, RNF103, B3GNT2, TUBA4B, MRPS16, YY1, CNPY3, RPL3, RRP36, CLTB, OSBPL5, CTDSP1, EIF2S1, RAB28, LMTK2, OCIAD1, PTPRN, MGAT4A, PSPH, ZKSCAN7, DHX15, FOXS1, IMP3, YBX2, IFI6, CMTM1, EXD3, DECR2, MBNL1, MIB1, ZNF322, ESYT1, CCDC146, DDAH2, TIPARP, NUDT5, CREB3L3, VPS13B, PIGO, RFC2, EFNA5, C1QBP, EYA3, KLC1, TTC36, TPO, ZBTB20, SPATA19, STT3B, IRF2BP2, TEKT2, LGALS3BP, ALDH3B1, DIS3L, PEX11B, SUB1, BPTF, KATNAL2, SAMD15, PFDN5, UBL5, FGF12, KCNJ8, PTH, DSTYK, GSR, TINCR, MYO1G, AMZ2, MRPL12, FLCN, NDUFA3, NAPB, ARHGEF18, CLEC4F, WIPI2

Column: Table5.XLSX-Supplementary_Table_5-Supplementary_Table_5_Significant_gene_body_regions_associated_with_PDB_severity_at_FDR_0_05
Caption: Click here for additional data file
Genes (718): IFFO2, FMN2, DLG2, NFKBIB, EDC3, POU3F3, IQSEC1, RPL41, RYBP, GCHFR, LARP7, USF3, TAPBP, RPS19, RUSC1, IRF5, HLA-E, CLCN1, MED28, KIF6, R3HCC1, SLC26A3, PCDHA9, NAT10, TWF2, MEMO1, EPS8L1, SHISA4, ABHD11, NOG, PTPRS, UBAP2L, ZNF75A, SIDT2, GPHN, CTSS, MAVS, PLA2G15, DPH1, NSRP1, SIM2, ERMAP, DNAH12, ATP6V1D, HSD17B12, HIF1A, GTF2I, MAPK1IP1L, LIF, NHEJ1, DZIP1L, MYO7B, CD82, MTMR4, NIT1, ZNF418, CRB3, C9orf43, HERC5, HOMER1, RGL1, RBPMS, ALOXE3, LEF1, METTL25B, RINT1, PARM1, CAND1, NDUFS8, THOC7, RPL5, TEX29, LRPPRC, ANKRD44, VPS39, DOCK5, PRAM1, RCCD1, HS6ST1, FAM53C, ENTPD1, ARFGAP1, TM2D3, NOXA1, FOXI2, HEMK2, TIMM44, ZNF117, MAP2K6, F3, GPR157, RAB7A, AKAP1, PGM2, ARFIP1, ADRB2, METTL8, POU3F1, MCFD2, HIPK1, TTC1, DENND1A, THEM4, ZKSCAN8, SPMIP5, SRD5A3, EEFSEC, BCL2L14, SH3BP2, GBP3, CACNB1, MILR1, TMEM218, ICOSLG, APTX, TM6SF1, ATRIP, HLA-DQB2, POPDC3, CDC123, NDUFAF8, DEPTOR, RGS7BP, SPPL3, ACTL7B, C20orf204, SLC39A2, FADS1, MRTFA, ZNRF3, GOLM2, THAP4, ORC2, LRGUK, NECAB3, ERI3, ZNF33B, HSPA1L, GRK5, SLC44A1, AUTS2, PINK1, NIBAN1, PTPN6, CCDC93, PRIM2, PLA2G2E, EPB41L3, VCL, CHD7, AGTPBP1, MLH1, TP53RK, MORC3, RIC1, SLC35E4, RANBP3, BORCS7, SERPINB6, VPS8, TBC1D16, BCLAF1, NUDT18, NUDT8, CSF1, STAR, NASP, RUBCNL, TRANK1, SH3RF3, PDPR, ZNF232, ASPSCR1, UBA7, RSPH14, SGK1, LAMTOR4, BCAS3, KCNQ4, RAB32, PODXL, BHLHE41, HSBP1, BDH1, PLEC, ULK1, HIVEP2, ALG8, TOP6BL, DAB2, DDX11, ATF6, ABCB8, NDUFB8, TRIM55, SLC2A1, IKZF3, GUF1, TBX5, OR52W1, IRS1, NXN, UNC5A, PATJ, ADGRF3, C1orf174, OR3A1, MAP2K7, ILRUN, CCDC85B, SRL, KHDC1, WDR53, TSPAN3, SPTLC3, CDC25B, USP47, ARHGDIA, MAPK9, SMARCA5, SNPH, CLP1, PPP1R12B, LYRM2, H2AZ1, ZDHHC4, KRT18, EXOSC1, ENC1, PHF20, CKLF, PPP1R15B, PDCD1LG2, MTHFD2L, RPL7L1, GKAP1, ACP3, SLAMF1, FAM120B, SLC6A3, PWP2, AMBP, RBM4, EPHA7, BCAR1, CD14, ANKS3, RIC8B, JMJD8, ABHD10, SLC9D1, UTP6, SPCS3, ZNF540, TMEM156, RRM2, ADD2, PAIP1, SAXO6, HNRNPA3, ALS2, LSM3, GTF2E1, PRKACA, ZNF446, QNG1, UBE2I, PARP2, CADM1, FAM120AOS, NDUFAF5, PYGO2, KIAA1217, HDDC3, DHX30, ACAD11, SNX20, RAB11FIP5, CDX1, NCLN, GPR12, ANKRD13B, GIPR, MKKS, AFTPH, SPATS2L, REEP1, BDP1, CCDC17, PSMB7, CYRIA, TMEM258, SKP2, RDH10, FA2H, PRDM1, CAMKK1, WNT9A, POT1, CHERP, ZNF384, PNMA1, MPHOSPH6, TUT7, ALX3, CREG1, PINX1, MBNL1, FKBP1A, NRIP3, CD248, NEDD4, CLDN22, ECI2, GPR153, NEK1, CHRNB2, NECAP2, SLAMF6, SAR1B, RGS10, YAP1, RNF135, OR52D1, MRPS11, FNDC3B, GGH, ZFAND2B, PLCB3, ZNF747, TMTC2, VPS35, POP7, SERPINF2, PPP6R3, BMS1, IHO1, CD58, STAT5B, VIPAS39, SLC22A13, TIGD3, PGAP1, PDE9A, ITGB8, KIFC3, LEP, NUMA1, COASY, ARVCF, NEK3, SGSM3, LENG1, LCOR, ZBTB34, SLC3A2, CHCHD1, CYP19A1, TUBB6, PRH2, ZFYVE19, CCL26, UST, TMEM266, PNPLA2, GPSM1, CDKL1, BPNT2, SGMS1, DSE, FLAD1, AADAT, EIF4G3, MTREX, PHLDB3, DDB1, VPS41, GNAQ, PAQR8, TBC1D17, SBNO2, FAM216A, RAB5C, SDCBP2, FBXO32, HPSE2, GDF11, P3H1, IL6R, TIMM50, SLC6A18, LRCH1, PDZK1, ENPP1, HLCS, HSPA9, SNAPIN, COPZ2, RNF121, KRT72, ZBTB10, RPS27L, GFM1, DUSP5, IFT43, NAF1, REPIN1, SOS1, ATP23, SFT2D1, ABTB1, CHMP7, RTP1, EXOSC6, GIT2, SLC25A42, TTL, SRSF12, HLA-DOB, ACOT13, ABHD5, CWF19L2, BAK1, STAU2, CHCHD3, SQLE, PSMD6, TRIM47, TRIM31, HNRNPK, CEMIP, SYNGR1, SLC11A1, NFKBIL1, PA2G4, TUT1, CCT6A, ETS2, EXOC8, EVI5L, TMEM11, MALSU1, ZYG11A, GGT7, AGT, HOXB3, HGSNAT, PCDHGB7, PCDHGB6, PCDHGA9, HLA-DQA2, ANKRD33B, MRPL33, DAAM2, ASS1, FOXP1, ZNF438, NMNAT3, COPS8, TRIP13, RAB22A, KCNA2, MYG1, SLC46A3, EIF4E3, TRAPPC6B, SCML4, DNAJC14, EXTL3, PCDHGA10, FANCF, UBXN11, METTL17, TMEM163, ZNF132, CRAMP1, MAPKAPK2, PPA2, PJA2, PARP10, SKOR1, TBC1D9B, ADCYAP1, PIP4K2C, PPP3CA, ZNF563, MBNL2, SHFL, XRCC6, PYGM, MTO1, USP21, SEPSECS, C1orf226, BIN2, PDIA4, PRSS16, CCDC142, GPLD1, CLEC16A, ADSL, NLRP2, PAK4, LRSAM1, FGGY, ORMDL2, PITHD1, MATN4, SF3B6, RBPMS2, CGRRF1, DDHD2, PRKDC, WDR37, SEC13, CD320, AURKAIP1, MTNAP1, NELFCD, HOXB5, TYW1B, MIX23, ESRP1, ASNSD1, PTPN4, CNGA1, TOMM34, RBMS2, IQGAP1, PBX2, UNC50, SORBS3, SCAMP3, HS3ST1, RNF5, PRPH, RBM43, PUS7, DIRAS3, RTL1, TRIT1, RECQL5, C3orf38, TXNDC16, PTPRCAP, UBE2K, FANCD2, HNRNPH3, CKM, PRMT8, COPG2, ZNF14, CCNT2, PTP4A3, MICA, SQSTM1, ZNF396, PPP3CC, PLD4, SPP1, DTYMK, UGT8, SVIP, BIRC3, RAD9B, GJB6, DNMT3A, HPN, RRP15, WDCP, PTER, STMN1, CHRDL2, GEMIN5, NDFIP1, FAM89A, CAMKMT, FOSB, CCM2, SIRAL2, PIP5K1C, CTSD, SMU1, PSMA2, AOC3, ARL2BP, C1orf122, CECR2, ACOT12, KRT7, LFNG, RTP5, CLK3, CBFB, LRP5, USP46, DCXR, AP2M1, NFYB, GIGYF2, PUS1, CENPC, HARBI1, ZNF304, PALLD, TK2, CCT2, NRGN, FLVCR1, NUDT15, PFN2, ATG9A, IGF1, SERPINB12, UBE2S, SEMA3B, ACIN1, POLR2A, COPE, CFAP70, CCDC150, NGEF, DCAF17, GTF3C2, EBF3, ZFYVE9, DUSP12, ZFHX3, RERE, MPIG6B, BTG3, TREX1, MCU, LIPT2, ACTA1, PLEKHG4B, CCDC70, UFSP1, NBEA, SELENOH, PRDM8, CEACAM16, C1orf216, PRKAR1A, GABARAPL1, CKS1B, LIN52, UGT3A1, KDM6B, LY6G5C, CALCOCO1, LMOD1, MINDY4, HAPLN3, CXXC5, HERPUD2, CATSPERQ, SPNS2, ANKRD40CL, ZSCAN29, TRHR, UBE3C, SPATA2, DOCK10, MGST1, LSM14A, RAVER1, RYR1, PALMD, PSMC5, TRMT1L, INO80C, AHSG, PTPRM, ABL2, CDK7, P2RX7, INTS10, DISC1, MAPKBP1, APH1A, SLC12A8, COL23A1, APBB1IP, TYW5, EFR3A, CCT4, TMX2, TANGO6, MCCC2, UNC45A, WDR41, SFI1, PFKL, PLAC8L1, ITGA4, NDUFB3, IL38, ZFP64, XTBD1, DPY30, BCAS4, DENND11, LANCL2, BAZ1A, GNAL, RCOR1, PADI4, CHURC1, KCNK4, RETREG3, SYT12, CLEC17A, SLC35F2, TAF4, ALMS1, TIAM1, PRKAG1

Column: Table8.XLSX-Supplementary_Table_8-Unnamed_1
Caption: Click here for additional data file
Genes (18): ACTL7B, ZNF232, RAB7A, SMOX, HDAC4, KLK10, ATP2B2, BCAS3, GCHFR, TSTD1, VWC2, CHRDL2, ENO1, ANKRD11, ARHGEF18, KCTD5, AKR1B1, TIMM50
